Paper: PMC10519407
Gene lists read by software from the paper's tables and supplementary files (Rummagene). Names were converted to human gene symbols, whatever the organism studied; row order is not kept.

Column: Supplementary_Tables.docx-0-Unnamed_0
Caption: the comparison of KIR3DL2. We initially ran T1K on both RNA-seq and WES data (**Supplemental Table S1**)
Genes (7): KIR2DL4, KIR2DS1, KIR2DS2, KIR3DL3, KIR2DS4, KIR2DL1, KIR3DL2
